Paper: PMC12040503
Gene lists read by software from the paper's tables and supplementary files (Rummagene). Names were converted to human gene symbols, whatever the organism studied; row order is not kept.

Column: ACN3-12-737.nxml-Table_1-Gene; ACN3-12-737.nxml-Table_2-Gene
Genes (5): XPR1 PDGFB SLC20A2 PDGFRB MYORG
